Gene lists read by software from the paper's tables and supplementary files (Rummagene). Names were converted to human gene symbols, whatever the organism studied; row order is not kept.

Genes (7): CYP2C8 ABCB1 CYP3A4 ABCC2 SLCO1B1 POR CYP3A5
Column: genes-16-01010.nxml-Table_4-Gene

Paper: PMC12469574
